Source: Rummagene, which extracts columns of genes from supplementary tables. Genes are given as human symbols even where the study used another organism, and not in the table's order.

Genes (6): ATXN3, CNBP, DMPK, JPH3, PPP2R2B, TWNK
Column: v1.xml-Table_1-Disease

Paper: PMC5720136
